Paper: PMC8085385
Source: Rummagene, which extracts columns of genes from supplementary tables. Genes are given as human symbols even where the study used another organism, and not in the table's order.

Column: DataSheet_9.csv--Unnamed_1
Caption: KLF9, BACH1, FOSL1. Survival analysis of related motif transcription factor results were shown in **Supplementary Table 9**  Click here for additional data file
Genes (163): AHR ARNT ARNT2 ASCL1 ASCL2 ATF1 ATF2 ATF3 ATF7 BACH1 BACH2 BATF CD274 CEBPZ CLOCK CREB1 CREB3 CREB5 CTCF CTCFL E2F1 E2F2 E2F4 E2F6 E2F7 E4F1 EGR1 EGR2 EGR3 EGR4 EHF ELF1 ELF2 ELK1 ELK3 ELK4 EPAS1 ERG ESR1 ESR2 ETS1 ETV1 ETV2 ETV4 ETV7 FEV FOS FOSB FOSL1 FOSL2 FOXI1 GABPA GLI1 GLIS3 GMEB2 HAND1 HES1 HES5 HES7 HEY1 HEY2 HIC2 HIF1A JDP2 JUN JUNB JUND KLF1 KLF12 KLF13 KLF14 KLF15 KLF16 KLF3 KLF4 KLF5 KLF6 KLF8 KLF9 MAF MAFA MAFB MAFF MAFG MAFK MAX MAZ MBD2 MECP2 MITF MLX MTF1 MXI1 MYC MYCN MYF6 MYOD1 MYOG NFE2 NFIA NFIB NFIC NFYA NFYB NFYC NR0B1 NR1H3 NR1H4 NR2C2 NRF1 NRL OSR2 PATZ1 PAX1 PAX5 PBX3 PDCD1 PLAG1 PROX1 PTF1A PURA RARA RARG RFX1 RFX2 RFX3 RFX4 RFX5 RORA RUNX1 RUNX3 RXRA RXRG SALL4 SIGLEC15 SMAD1 SMAD3 SMAD4 SP1 SP2 SP3 SP4 TBX1 TBX15 TBX20 TFAP4 TFCP2 TFDP1 TFE3 TFEB TGIF1 THAP1 USF1 USF2 VEZF1 WT1 ZBTB4 ZFX ZIC1 ZIC2 ZIC3 ZIC4 ZNF18
